Source: Rummagene, which extracts columns of genes from supplementary tables. Genes are given as human symbols even where the study used another organism, and not in the table's order.

Genes (29): REL EWSR1 KMT2B CHEK1 WEE1 MST1R NTHL1 LRP1B MTOR PIK3CD BAP1 SMO CTCF CDH1 CARD11 PDPK1 FRS2 WT1 ZNF831 KDM5A FYN STK11 SDHA POLE DDR2 RAC2 RPTOR PRDM14 SMARCA4
Column: DataSheet_1.xlsx-NGS_somatic_variation_test_resu-gene
Caption: The original contributions presented in the study are included in the article/ **Supplementary Material**  Click here for additional data file

Paper: PMC9299075
